Source: Rummagene, which extracts columns of genes from supplementary tables. Genes are given as human symbols even where the study used another organism, and not in the table's order.

Genes (21): DNMT1, DOT1L, EHMT1, EZH1, EZH2, KMT5A, KMT5B, KMT5C, NSD1, NSD2, NSD3, PRMT1, PRMT3, PRMT5, PRMT6, PRMT8, SETD2, SETD7, SETDB1, SMYD2, SUV39H2
Column: NIHMS63643-supplement-1.pdf-3-Unnamed_0
Caption: variants of C/EBPα p42 and p30 in the murine myeloid progenitor cell line FDCP-1 (**Supplementary Results, Supplementary Fig. 1a**)

Paper: PMC4511833
